Gene lists read by software from the paper's tables and supplementary files (Rummagene). Names were converted to human gene symbols, whatever the organism studied; row order is not kept.

Genes (693): RPL37A, MYL12A, MRPL12, LMNA, SNRPE, TKT, RFXANK, GPI, HNRNPK, ANAPC11, PSME2, MDH1, EIF3I, UQCR11, RPS16, CD81, PDCD5, NPW, RPS28, SNRPG, PLD3, FKBP10, NDUFB1, TAGLN2, CAPN2, SLC25A6, OST4, NPM1, BCAP31, BAX, CDC37, ANXA5, C12orf57, SET, SKP1, SERF2, NACA, ARF5, RPS6, RPL36A, RPS27, MSN, DDOST, PCBP2, ESR1, STUB1, MGAT4B, TFRC, TMED10, MZT2B, FTH1, CKS1B, RPL28, PFDN6, RPL15, MORF4L2, LMAN2, NDUFS6, RHOA, GRN, TRIM28, FKBP1A, NDUFA11, NOP56, SRSF9, NDUFS8, NHP2, COXFA4, CALM1, CANX, FARSA, LUM, PSAP, TXNRD1, AHCY, MFAP4, GSTO1, UBB, IMP4, CALU, PARK7, RPLP1, SERBP1, EEF1A2, MT1X, STMN1, YWHAG, CFL1, HSPE1, CYC1, TOMM5, RPSA, CD36, ERH, RPL7A, RPL22, OAZ1, TUBA1B, PRPH, UQCRC1, ODC1, RPS19, TXNL4A, CYGB, NDUFA2, IFITM3, EIF6, TPM1, SLC4A2, HMGN2, PSMB5, RPS5, RPS8, RPL7, LGALS1, SRSF2, PPIB, GAGE12J, PDAP1, NDUFB7, NME2, GNAS, SNRPB, HMGA1, MKNK2, EIF3E, PSMD2, NICOL1, MRPL41, RPS15A, U2AF2, RPL32, FTL, UQCRB, RPS15, TRMT112, PPIF, AKR1B1, FRMD6, SOD2, AP2M1, EIF3F, COTL1, ACTB, SDC1, S100A13, SAA1, CNN3, P4HB, RPL30, SNF8, PTPRF, ITGA5, UQCRH, POLR2H, CALM2, LSM4, SRRM2, C19orf53, ANP32A, EIF3G, C7, COX7A2, COX5A, PPIA, HNRNPC, BEX1, COX8A, PSMC5, ACTG1, UBA1, COMMD4, BOLA2B, PSMD8, HINT1, RPL10A, CALM3, UQCRQ, EIF2S1, TXN, ARHGDIA, BAG6, RPS27A, FN1, EIF4H, SLIRP, DCBLD2, CD44, PEBP1, PAICS, CDKN2A, IMPDH2, KRT18, MRPL27, PSMA2, TRAPPC1, FSCN1, RBM8A, CD63, VIP, HLA-A, RPS29, GPX4, COX6A1, PPP1R14B, EIF3D, RPS18, ATOX1, SCD, ENY2, TMEM14C, COX6B1, RPL31, HMGB1, PRDX4, HSPB1, PRDX1, HSP90B1, DDX54, RPS21, RPL17, FBL, AP2S1, RPS7, PABPC1, FKBP8, HSP90AB1, TUBB, RHOC, GNB2, ACADVL, PSME1, ANXA1, RPL18A, UCHL1, KRT8, RPL23A, COX7C, GAGE2A, EIF3K, RPL23, MRPS34, MRPL52, MRPL20, ICAM1, HNRNPA1, COL3A1, PHB2, ATP6V1F, TMSB10, RPL26, TBCA, IRAK1, FASN, TUBB4B, RPS25, RPL27, RPL18, CD151, TOMM6, SRSF3, PAGE5, PSMB6, GAS6, TSPO, BTF3, RHEB, DCTPP1, MRFAP1, DAD1, VDAC1, HNRNPD, SSR2, IER3, SLC16A3, PRELID1, CNBP, PPA1, SSR4, ARF4, APEX1, CTSA, CLU, CSTB, SRM, SNRPC, MYCN, CCT2, S100A16, EIF3L, BUD31, HSPA8, MRPL23, ARL6IP4, LAMTOR2, RPS3, ID1, RNASEK, FIS1, PTMA, TUBA1A, COPE, COL1A1, RPS10, RPL29, MRPL33, FUS, YWHAZ, PPME1, MORF4L1, ARPC1A, KHSRP, GAGE2E, HNRNPF, RPS2, RGS5, EIF4A1, RRAD, UBA52, EMP3, UBC, CD99, RTN4, BANF1, EEF1A1, MYH9, TBCB, CLTA, STOML2, CAPNS1, ENSA, GNB1, RPL9, NDUFAB1, NDUFB8, EIF4G2, CCT5, LSM7, EIF5A, VIM, PDIA4, PSMB10, PDLIM1, EDF1, ARPC1B, DBI, TPM4, CHCHD2, MAZ, LRRC59, BRI3, PRDX6, SSBP1, PHPT1, HDGF, CLIC1, FSTL3, CBX3, EIF4B, DCXR, COMT, NDUFV1, RPS14, ILF3, PDIA3, AGRN, DUS1L, PRDX2, ARPC2, LSM5, BZW2, RPS12, IGFBP2, ETFB, EIF2S3, RPS27L, PPP1CB, GSTP1, TGFBI, TPI1, PSMB3, MRPS24, APOE, RPS11, PFDN2, HSPA9, POLR2L, FABP5, NEDD8, SERPINH1, TIMP2, EIF4A3, HLA-B, PAM, MDK, AHSA1, ALDOA, PFKP, PPP4C, RNPS1, RPLP0, COX5B, RPL11, RPS4X, PTMS, CDKN1A, FSTL1, NDUFS5, PSMG1, RPL36AL, CCT3, GDF15, RPL13A, SRI, COX7B, GNAI2, PSMB4, PARL, PPM1G, MGST1, SEC61G, MT2A, YWHAE, NDUFS3, ZNF593, NDUFB9, SPARC, FLNB, TAF10, PRDX5, NUDC, NAA10, TMSB4X, TALDO1, COX6C, ENO1, NDUFB11, RPS13, CCT7, ITGB1, TPM2, TGM2, TIMP1, TPM3, NME1, HDLBP, NDUFA13, CALR, COX4I1, SCG2, TMBIM6, EEF1B2, DYNC1H1, RPS20, LAMP1, MRPL53, HSD17B10, ANXA2, NDUFC2, PDCD2, TUFM, MRPL55, BSG, RPS17, NAP1L1, SNRNP70, GAGE12F, SERPINE1, MDH2, PSMD4, RPL41, FLNA, RPL19, MYL12B, YWHAQ, CTSB, HNRNPA2B1, LGALS3BP, LDHA, RPL35A, UBL5, EIF3C, EIF3B, PGK1, UBE2S, RABAC1, IFITM2, CRABP2, NDUFB2, RPLP2, PTGES3, EIF3H, RPS3A, CHMP2A, PSMB7, GPX1, DYNLRB1, PCBP1, HMGN1, DOK4, RAN, NQO1, PKN1, S100A4, ROMO1, S100A11, RPL38, OCIAD2, TPT1, PKM, B2M, LDHB, RPS26, CCT6A, DPM3, ATP6V0C, GAPDH, PRKCSH, HGF, CENPV, RPL6, PGAM1, DYNLL1, PSMA4, POLD2, PFDN5, RPL24, MRPS23, MYL6, MZT2A, SQSTM1, ATIC, EBNA1BP2, PSMA7, FDPS, RPL3, CTSD, RPS24, IGFBP6, NDUFA1, ACTN1, ASS1, SRP14, ZYX, RGS4, RPL5, RPL13, APRT, ARF1, CD59, PLAU, DHRS2, TNFRSF12A, RPS23, YBX1, TXNDC17, CLPP, THY1, S100A6, HSP90AA1, GANAB, RAB13, SLC25A3, EEF1D, G6PD, TRIP6, UBE2D3, ZNHIT1, RPL36A-HNRNPH2, AP1S1, LAPTM4A, CRTAP, HBE1, EIF1, ERGIC3, CUTA, EIF4EBP1, AURKAIP1, HNRNPU, SND1, BGN, NPC2, MRPL51, NFE2L1, NONO, SF3B5, RPL14, HSPA1A, PAGE2B, LOXL2, SMS, RPL35, CKB, POLR2I, VAMP5, ALYREF, SRP9, HSPA5, RPL4, RPL8, PFN1, CLTC, RPL39, HNRNPM, ITM2B, NUCLEOLIN, VGF, RPL37, SNRPD2, MIF, RAB7A, PDHA1, RSL1D1, COPS6, COX14, CCT8, DRAP1, S100A10, HSPD1, RPS9, NDUFB3, RPL21, CKS2, MRPL4, NOP10, RPL12, RANBP1, MAP2K2, PRMT1, RUVBL2, GPS1, GUK1, GAGE1, ARPC3, TOMM7, TM7SF3, RAC1, POLR2E, KPNA2, MMP2, EIF4G1, CAP1, APP, TUBB6, RPL27A, SH3BGRL3, RPL36, NEFL, PHB1, RAMP1, FAU, CST3, DDX5, EIF5, SOD1, MGP, CRH, RPL34, QSOX1, NDUFA10, LCP1, IL32, EEF2, WDR1, HLA-C, TXNDC5, SLC25A5, RPL10, CDK4, ANP32B, HNRNPL, KRT81, EEF1G, EIF3M, GABARAP, NDUFS7, NDUFB10, ITGA3, S100A2, C1QBP, EMILIN1, NAA38, CPA4, TRAP1, EXOSC4, WDR83OS, SCAND1, CCDC85B, KPNB1, ACTN4, PCOLCE, HNRNPA3, PSMB1
Column: Table1.XLSX-Table_S5-Supplementary_Table_S5_Minimal_set_of_TFs_and_disjoint_sets_of_TFs_for_each_of_the_target_gene_in_Human

Paper: PMC11120958
